Paper: PMC6377791
Source: Rummagene, which extracts columns of genes from supplementary tables. Genes are given as human symbols even where the study used another organism, and not in the table's order.

Column: v1.xml-Table_1-Gene
Genes (9): ZFPM1, DLX6, ZNF717, CAMTA2, NOTCH1, FLT4, TBX1, PCM1, RYR1
